Paper: PMC10341415
Gene lists read by software from the paper's tables and supplementary files (Rummagene). Names were converted to human gene symbols, whatever the organism studied; row order is not kept.

Column: ijms-24-10696.pdf-1-Unnamed_0
Genes (7): TAFAZZIN, POLG, MPV17, OPA1, TMEM70, PANK2, BCS1L

Column: ijms-24-10696.pdf-6-Unnamed_2
Genes (5): RRM2B, OPA1, MPV17, BCS1L, POLG
